Source: Rummagene, which extracts columns of genes from supplementary tables. Genes are given as human symbols even where the study used another organism, and not in the table's order.

Genes (226): ALG12, TMTC3, MGAT4C, ST6GAL1, MT3, MOGS, RXYLT1, TMTC4, B3GLCT, POGLUT3, GALNT2, TMEM258, B4GALNT1, TMTC2, AQP11, POMK, MTCL2, GCNT1, ARFGEF1, MGAT5, A4GNT, EOGT, ST8SIA3, NUS1, TET2, MAGT1, B3GALT6, POFUT2, GALNT4, XXYLT1, STT3A, FUT2, FUT6, SPAG9, SERPINE1, EXT2, UBE2J1, B3GNT8, PGM5, FUT1, B3GALT5, GALNT3, ST3GAL6, LARGE1, ST8SIA6, TMEM59, LMF2, GXYLT1, B3GALT4, B4GALT3, TET1, GOLGA2, FUT4, MGAT5B, GALNT18, FUT3, DHDDS, GCNT7, B3GNT9, ST3GAL1, ALG13, PSEN1, POGLUT2, PMM2, ALG9, GORASP1, GALNTL5, TET3, POFUT4, ALG8, EXTL3, B4GALT7, GALNT5, RPN2, ADAD1, GFPT2, FUT5, SLC39A8, B4GAT1, TUSC3, RAMP2, KRTCAP2, EXTL1, ST6GALNAC3, ST6GALNAC1, ABCA2, STT3B, FKRP, GALNT6, B4GALNT3, SLC35C1, DAD1, C1GALT1C1, ST6GAL2, COG3, ST3GAL5, RAMP1, CES2, B3GALT1, UGGT2, TMTC1, ALG3, B3GNT7, GCNT3, COG7, GALNT8, GALNT16, ALG11, DPY19L2, B3GNT2, FKTN, DPM3, DPAGT1, MGAT4A, C1GALT1, SERP2, TRIP11, PGM2L1, LARGE2, EXT1, SRD5A3, C1GALT1C1L, GFPT1, B3GNT4, GALNT15, LMF1, POMGNT2, FUT7, MGAT4D, OST4, ST8SIA4, UGGT1, PGM1, FUT8, MGAT1, TRAK2, POGLUT1, ALG1, B4GALT6, OGA, GALNT12, MGAT2, GALNTL6, ST6GALNAC5, DPM2, MGAT4B, MPI, DDOST, PMM1, B4GALT5, SDF2L1, POFUT1, DPM1, B3GNT3, DPY19L4, ALG14, B4GALNT4, GALNT9, ALG1L2, GALNT10, RAMP3, GALNT13, B3GALNT1, MGAT3, B3GALNT2, DOLPP1, GORASP2, B3GNT5, B4GALT2, ENTPD5, DERL3, TMEM59L, DPY19L3, SLC51B, RPN1, GALNT11, ST3GAL3, ALG6, SLC35H1, PGM3, ALG10, POFUT3, SDF2, ST8SIA5, PSEN2, SLC4A10, B4GALT1, FUT9, B3GALT2, GCNT4, IL15, GALNT1, ALG10B, GXYLT2, DPY19L1, POMT2, CHP1, ST3GAL4, ALG5, B4GALNT2, ATP4B, B4GALT4, POMGNT1, ALG2, EXTL2, TMEM165, SERPINE2, ST6GALNAC6, ST8SIA2, GALNT7, ST6GALNAC2, PGM2, MTCL3, GALNT14, OGT, SERP1, ST8SIA1, NPC1, PLOD3, ST3GAL2, ACER2, ST6GALNAC4, POMT1, VEGFB, B3GNT6, GCNT2
Column: ADVS-12-2406654-s002.xlsx-Table_S5-2-TABLE_SIGLEC-9_CRISPR_SCREEN_RESULT_with_Glycan-snythesis_Genes_Library

Paper: PMC11884560
